Paper: PMC11543530
Gene lists read by software from the paper's tables and supplementary files (Rummagene). Names were converted to human gene symbols, whatever the organism studied; row order is not kept.

Column: fcvm-11-1419440.nxml-Table_1-Gene
Genes (22): AAMDC ABCC6 AMH CUBN CWF19L2 DNAJB4 DOT1L FAM177B FRMD4B GID4 GRM2 IGFBP3 JARID2 KLB MANBA PAAF1 PBXIP1 RAB38 RNASE3 SNRNP40 TRIO ZCCHC7

Column: Table1.xlsx-Supplementary_Table_5-Unnamed_6
Genes (387): AAMDC ABCC6 AKIP1 AKR1E2 ALG12 AMH ANP32E ANXA2R AP4M1 AP5B1 AQP10 ARB2A ARHGEF17 ARHGEF35 ARIH2 ARVCF ATF1 ATG14 ATP11B B3GALNT1 BCL2L14 BEST1 BLM BLVRB BSCL2 BTBD1 C12orf43 C1RL C1orf122 CAV1 CAV2 CBLB CCDC154 CCDC71 CCDC77 CCR1 CCR4 CD36 CDA CDK10 CENPQ CERS2 CHCHD10 CHLSN CHN2 CLEC3B CLEC9A CLIC4 CLNS1A CMSS1 CNOT4 CORO1C COX4I1 CPEB4 CPM CREB3L4 CRELD2 CRIP3 CRISPLD2 CRK CRY1 CSK CSNK1G3 CTPS1 CTSS CTSW CUBN CWF19L2 CXCL5 CYP4F12 DAP3 DARS2 DCAF4 DCBLD2 DCLRE1B DCUN1D1 DCUN1D2 DDAH2 DDR1 DDX43 DERL3 DESI1 DHRS3 DHX38 DLEC1 DMXL2 DNAJB4 DNAJC17 DOK4 DOT1L DTD1 DUSP10 EFCAB11 EID3 EIF2B1 EIF4E3 ELOVL5 EPDR1 EPHA1 EPHB4 EPHX4 EPN1 ERMP1 EVI5 EXOC8 EXTL2 FAM13A FAM177B FAM220A FAM53A FBXO30 FCGR1A FPR2 FRMD4B FUT8 GALNT6 GAS7 GDF15 GDPGP1 GID4 GIGYF1 GLP1R GLUL GNE GNPTG GPANK1 GPR137B GPR146 GRM2 HCAR2 HIVEP3 HLA-DRB1 HLA-DRB5 HOXC4 HSPA4 HYAL3 IDH2 IFI27 IGFBP3 IGFBP7 IK IL18BP IL20RB IMPDH2 INCENP IP6K2 IQGAP1 IRF5 ITFG1 ITPR3 JARID2 JSRP1 KBTBD7 KCTD12 KHDRBS2 KIAA0319 KIAA0513 KIAA0753 KIAA1143 KLB KLF3 KLHDC8B KLHL22 KRT86 LEAP2 LEMD3 LEPR LFNG LGALS9B LGALS9C LGSN LMCD1 LMF1 LPGAT1 LRCOL1 LRP3 LRRC41 LRRC8C LRWD1 LTA LTA4H LY6G5B LYAR LYRM7 MAGEF1 MANBA MAP3K10 MAP3K11 MAPKAPK3 MBIP MC1R MEI1 MFN2 MGAM MMAA MPI MTF2 MUS81 NAGA NBPF3 NCKIPSD NDUFA11 NEFH NIPSNAP1 NIT2 NMD3 NME6 NPPA NSG1 NTPCR NUP205 NXN ODF2L OTUD7B P4HTM PAAF1 PAM PBXIP1 PCCA PFN2 PHACTR2 PHACTR4 PHF1 PHF11 PHF13 PHF23 PHKG1 PHTF1 PIP5K1A PLAGL1 PLCD1 PLEKHJ1 PLXDC2 PML POC1B PODXL POLR2B POLR2J POU6F1 PPARG PPP1R14A PRDX5 PRDX6 PSRC1 PTPRS PXK QRSL1 RAB38 RAP1GAP RARG RASA4B RAVER2 RCBTB1 REC8 RGL3 RGMB RIN1 RIT1 RMI2 RNASE2 RNASE3 RNASEH2B RNF144B RNF150 RNF39 RNPS1 RPL9 RPS10 RRN3 RSF1 RTN4IP1 SAMD3 SART3 SBF1 SCAMP2 SCMH1 SCN8A SEL1L3 SEMA4B SERPINC1 SETDB2 SFMBT1 SFRP2 SGCD SGSM2 SHC2 SHPRH SHROOM1 SIK2 SIPA1L2 SLC13A4 SLC22A4 SLC22A5 SLC26A6 SLC29A1 SLC43A3 SLC44A2 SLC47A1 SMAP1 SMARCB1 SMIM14 SMPDL3A SNRNP40 SORT1 SOX8 SPATA2L SPDYE6 SPIRE2 SRFBP1 SSH1 STAM STOML1 STYK1 TAF1A TAS2R5 TCF12 TCF19 TEF THG1L THUMPD3 TKT TLR6 TMEM158 TMEM170A TMEM176B TMEM45A TMEM9B TMTC4 TNF TOMM22 TPCN2 TRIM6 TRIO TRPT1 TSNAX TTK TUBGCP6 TUSC1 TXK UACA UBAP2L UBE2H UBE2K UBR7 UFL1 UFSP1 ULK3 UPK3B USP44 VAMP3 VIPR1 VRK1 VWA7 WASF1 WDR55 WDR6 WDR73 WDR88 WHR1 WNT5B XPO6 XYLT1 YWHAG YWHAH ZBED4 ZBTB49 ZCCHC7 ZFP28 ZFP90 ZKSCAN1 ZMYND12 ZNF135 ZNF143 ZNF175 ZNF276 ZNF347 ZNF446 ZNF470 ZNF471 ZNF518B ZNF524 ZNF667 ZNF669 ZNF680 ZSCAN18 ZSCAN2 ZZZ3

Column: Table1.xlsx-Supplementary_Table_7-Unnamed_6
Genes (13): ICAM1 IGF1R MANBA NPFF PSME1 RGS7 RNASE3 SEMA6A SIRPA TMED4 TNNI2 UBE2G2 ULK3

Column: Table1.xlsx-Supplementary_Table_8-Supplementary_Table_8_Replication_of_mendelian_randomization_analysis_between_cis-eQTLs_and_abdominal_artery_calcification; Table1.xlsx-Supplementary_Table_9-Supplementary_Table_9_The_phennoscanner_results_for_the_23_potential_target_genes
Genes (23): AAMDC ABCC6 AMH CUBN CWF19L2 DNAJB4 DOT1L FAM177B FRMD4B GID4 GRM2 IGFBP3 JARID2 KLB MANBA PAAF1 PBXIP1 RAB38 RNASE3 SNRNP40 TRIO ULK3 ZCCHC7

Column: Table1.xlsx-Supplementary_Table_9-Unnamed_15; Table1.xlsx-Supplementary_Table_9-Unnamed_16
Genes (25): AAMDC ABCC6 AMH CUBN CWF19L2 DNAJB4 DOT1L FAM177B FRMD4B GID4 GRM2 IGFBP3 INTS4 JARID2 KLB MANBA PAAF1 PBXIP1 PLEKHJ1 RAB38 RNASE3 SNRNP40 TRIO ULK3 ZCCHC7

Column: Table1.xlsx-Supplementary_Table_10-Supplementary_Table_10_Knock-out_mouse_model_associated_cardiovascular_Phenotypes_for_the_23_potential_target_genes
Genes (8): ABCC6 DNAJB4 DOT1L IGFBP3 JARID2 KLB TRIO ULK3
